Paper: PMC3260650
Gene lists read by software from the paper's tables and supplementary files (Rummagene). Names were converted to human gene symbols, whatever the organism studied; row order is not kept.

Column: v1.xml-Table_1-Gene
Genes (13): NBPF12, PPIA, PPIB, PPIC, PPID, PPIE, PPIF, PPIG, PPIH, PPIL1, PPIL2, PPIL3, PPIL4
